Source: Rummagene, which extracts columns of genes from supplementary tables. Genes are given as human symbols even where the study used another organism, and not in the table's order.

Genes (10): KLK1 KLK10 KLK12 KLK2 KLK3 KLK4 KLK6 KLK7 KLK8 KLK9
Column: pone.0020979.s011.xls-Sheet1-Unnamed_6
Caption: both the mouse and rat species-specific kallikrein subfamilies (listed with their gene coordinates in **Table S7**)  Kallikrein subfamily gene coordinates.(XLS)  Click here for additional data file

Paper: PMC3114847
